Paper: PMC5025555 (part 25 of 25)
Source: Rummagene, which extracts columns of genes from supplementary tables. Genes are given as human symbols even where the study used another organism, and not in the table's order.

Column: 12864_2016_3077_MOESM2_ESM.xlsx-Table_S8-Unnamed_2
Genes (774): AADAC, ABCB6, ABHD17A, ACCSL, ACD, ACKR3, ACTB, ACTN1, ACTN4, ADGRG1, ADGRL1, ADNP, ADSS2, AGPAT5, AHCYL1, AK3, ALDH3B2, ALDH7A1, ALKAL2, ALOX5AP, ALPK3, ALX3, AMIGO2, AMOT, AMOTL2, ANAPC15, ANKRD37, ANKRD50, ANXA1, ANXA3, AP2S1, APOE, ARF4, ARF5, ARF6, ARGLU1, ARHGAP29, ARIH1, ARL4A, ARL4C, ARL4D, ARL5A, ARL5B, ARL6IP5, ARRDC2, ARRDC3, ASAH1, ASB1, ASF1A, ATP2B1, ATP6V1G1, ATRAID, AVPR1A, AXIN2, B3GNT2, B3GNT7, B4GALNT4, B4GALT5, B4GALT6, BAG3, BAMBI, BASP1, BCAR1, BCLAF1, BCS1L, BHLHE40, BMAL1, BMP4, BOD1L1, BPTF, BRK1, BSG, BTBD3, BTG1, BTG3, C10orf95, C19orf47, C1GALT1, C1orf56, C22orf31, C7orf33, CACNG4, CAGE1, CALM2, CAMSAP2, CAP1, CAPN2, CAPNS1, CAPZA1, CAVIN2, CBR4, CBS, CBX6, CCDC42, CCDC80, CCL2, CCNL1, CCR1, CCR7, CD164, CD83, CDC42EP1, CDC42EP4, CDC42SE1, CDH11, CDKN1C, CDON, CEBPB, CELSR3, CEMIP2, CFL1, CHKA, CHML, CHMP1B, CHRAC1, CHSY1, CITED2, CLCN3, CLDN22, CLDN4, CLIC4, CLINT1, CLK4, CLTB, CMTM6, CMTM7, CNDP2, CNN3, CNOT11, CNOT12, COL18A1, COL3A1, COMTD1, COPS8, CORO2A, CORO6, CPEB4, CPSF6, CREB3L2, CRELD1, CRH, CRISPLD2, CSRP1, CST7, CTF1, CTNNB1, CTPS1, CTSV, CX3CL1, CXXC5, CXorf65, CYB561, CYBC1, CYP1B1, CYP3A7, CYP51A1, CYTL1, DAG1, DAPK1, DAZAP1, DBX1, DCK, DDIT4, DDX3X, DEDD2, DENR, DGKZ, DHFR2, DHX8, DIO3, DKK3, DLX2, DPYSL2, DSG2, DSP, DSTN, DUSP5, DUSP6, DUT, DYRK2, ECI2, EDNRB, EFHD2, EIF1, EIF1B, EIF2B5, EIF2S2, EIF3B, ELF3, EMC2, EN1, ENG, ENY2, EOLA2, EPHB4, ERLN, ERRFI1, ESRP1, ETS1, ETV4, EXOSC4, F3, FAAP100, FADS1, FAM20A, FAM50B, FAM8A1, FAR1, FBLN1, FBXL19, FBXL3, FBXO11, FBXO33, FBXO5, FEM1B, FGFBP3, FHL3, FKBP4, FLNB, FLYWCH1, FN1, FOSL1, FOXRED2, FST, FURIN, FZD4, G3BP2, GAB2, GADD45A, GADD45B, GADD45G, GALNT1, GALT, GASK1B, GATA3, GCLM, GDE1, GDF6, GFPT2, GJA1, GJA10, GJA5, GLI4, GLUL, GLYCTK, GMFB, GNA12, GNPNAT1, GPR137, GPR3, GPR37, GPR4, GPRC5A, GPT2, GSG1, GTF2A1, H2AC25, H3C7, HACL2, HAND1, HAPLN1, HAPSTR1, HCAR3, HEBP2, HERPUD1, HEY1, HLA-E, HM13, HMGN1, HNRNPA0, HNRNPA3, HNRNPF, HNRNPU, HNRNPUL1, HOXB1, HOXB5, HPGD, HS3ST3A1, HSBP1L1, HSD3B1, HSPA4, HSPA5, HSPG2, HTRA3, ID2, IER3, IFNB1, IFNE, IFNK, IGFBP3, IGFBP7, IL11, IL4I1, IL6, ILK, INCENP, INKA1, INSIG1, IPMK, IPO7, IQGAP1, IRF2BP2, IRF2BPL, IRS1, IRS4, IRX4, ISL1, ITFG2, ITGA2, ITGA3, ITGA6, ITGAV, ITGB1, IZUMO4, JADE1, JUN, JUND, KARS1, KBTBD2, KCNJ2, KCTD12, KCTD5, KDM4B, KIAA0040, KIRREL1, KLC2, KLF13, KLF6, KRT23, KRT8, L3HYPDH, LAMB1, LAMC1, LAPTM4A, LDLR, LEMD2, LEPROT, LGALS3, LIMK2, LMAN1, LMNB1, LMO4, LONRF2, LPIN1, LRATD2, LRGUK, LRRC32, LRRC4, LRRC75B, LRRN1, LSS, LTAP1, LTC4S, LVRN, LYSMD3, MAB21L1, MAGEB16, MAGED1, MAGEF1, MALSU1, MANBAL, MAP1LC3A, MARCKS, MARK2, MARVELD3, MAT2B, MAVS, MAX, MBL2, MBLAC2, MCFD2, MCHR1, MCM7, MCOLN1, MDM4, MED8, MEPE, METTL18, METTL2B, MEX3B, MICOS13, MIDN, MINK1, MMADHC, MMD, MOB4, MRC2, MRPS18C, MRPS23, MSMP, MSX1, MSX2, MTCH1, MYL12B, MYLIP, MYNN, MYORG, MYOZ3, NAA30, NABP1, NACC1, NAGLU, NAPA, NAT2, NDRG1, NDUFA13, NECTIN4, NFE2L3, NFYA, NIBAN2, NIPBL, NKX2-3, NMRK1, NPM1, NQO2, NR2F1, NR6A1, NRAS, NUCKS1, NUDT12, NUDT15, NUP50, NUPR2, NXF1, NXNL2, OLFML2A, OR10V1, OR1D5, OR1I1, OTUD4, OTX2, P3H1, PABPC3, PAICS, PAQR7, PARP1, PAWR, PCBP1, PDCD2, PDCD4, PDGFA, PDGFRB, PDIK1L, PDPR, PDXP, PFKP, PFN2, PGF, PGM2, PGRMC2, PHF13, PHLDB1, PHOX2A, PI4KB, PIEZO1, PIGV, PIM1, PIM3, PIP4P2, PITPNA, PJA1, PKD1, PKIA, PKM, PKP2, PLD3, PLEKHF2, PLEKHG3, PLIN2, PLK2, PLOD1, PLPP3, PLXND1, PMEPA1, PMF1, PNKP, PNPLA2, PNRC1, POFUT3, POGK, POLD4, POM121L12, POM121L2, POP4, PPIAL4A, PPIB, PPIF, PPP1CB, PPP1CC, PPP1R2, PPP1R3B, PPP2R1B, PRAG1, PRDX6, PRKAR1A, PROCR, PRPF38B, PRRC2B, PRRC2C, PRRT4, PRSS12, PRTG, PSAT1, PSMA4, PSMB10, PSMC1, PTK7, PTRH2, PTTG1IP, PTTG2, PXDC1, PXDN, QKI, QPCT, QPCTL, RAB1B, RAB20, RAB31, RAB32, RABAC1, RAD23B, RAI14, RALY, RAP2C, RASL11B, RB1CC1, RBBP6, RBMS1, RBX1, RCVRN, RDX, RESF1, REXO2, RFK, RFX5, RGCC, RGS16, RHEB, RHOD, RIMBP3C, RIMKLB, RIN3, RNASE7, RNF149, RNF34, RNMT, RPL22L1, RPL7, RPLP2, RPS20, RPS24, RPS27L, RPSA2, RPUSD4, RRP7A, RSL24D1, RTL8C, RTN4, RUSF1, RYBP, S100A10, S100A11, S1PR2, S1PR3, SACS, SALL3, SAP30L, SARAF, SAV1, SBDS, SCAF11, SCARA3, SDHAF2, SEC24D, SEC61G, SEL1L, SEMA4C, SEMA6A, SERBP1, SERINC5, SERPINE1, SERPINE2, SERTAD1, SERTAD4, SESN3, SETD9, SETMAR, SFT2D3, SH3GLB1, SH3GLB2, SIAH2, SIK1, SIX4, SLC11A2, SLC12A4, SLC14A1, SLC1A3, SLC25A37, SLC29A1, SLC2A1, SLC38A1, SLC3A2, SLC45A1, SLC6A6, SLC7A1, SLC7A2, SLC7A5, SLC7A8, SLC9A1, SLC9D1, SLCO2A1, SLITRK6, SLTM, SMAGP, SMS, SMYD2, SNRNP35, SNX17, SNX2, SNX32, SNX5, SOCS1, SOWAHC, SOX11, SOX15, SOX2, SOX4, SP3, SPAG4, SPEF2, SPMIP5, SPN, SPP1, SPSB1, SPTBN1, SPTSSA, SRI, SRP72, ST3GAL5, STARD4, STARD7, STAT5A, STC2, STK11, STK40, STT3B, SUCLG1, SUCO, SUPT4H1, SUSD2, TADA2B, TAF1B, TAGLN2, TBCA, TCIM, TCOF1, TFG, TFRC, TGFBI, TGFBR2, TGIF1, TGM2, TGOLN2, THAP3, THBS3, THEM6, TIMP3, TLCD5, TLE3, TMEM141, TMEM150C, TMEM198, TMEM200C, TMEM216, TMEM244, TMEM37, TMEM98, TMSB4X, TMT1A, TNC, TNF, TNFAIP1, TNFAIP8, TNFRSF10D, TNFRSF19, TNFRSF1B, TOB2, TOMM20, TOMM7, TOR1AIP2, TP53INP1, TPM1, TRAM2, TRIB3, TRIM14, TRIM24, TRIM27, TRIM41, TRIM55, TRIML2, TSC22D2, TSPAN13, TST, TSTD1, TTC32, TTLL10, TUBA1A, TUBA1B, TUBB6, TUFT1, TXN, TXN2, TYRO3, UBALD2, UBE2G1, UBE2J1, UBE2Q2, UBE3B, UGP2, UMPS, UPF3A, UQCRFS1, UTP11, UXT, VKORC1, VKORC1L1, VPS37B, VPS37C, VSIR, VTCN1, WASF2, WBP1L, WBP2, WDR1, WDR26, WDSUB1, WEE1, WFS1, WIPI1, WNT5A, WT1, XRCC2, YBX3, YIPF6, YME1L1, YTHDF1, YWHAQ, ZBTB1, ZFAND5, ZFHX3, ZFP36L1, ZFP36L2, ZNF146, ZNF217, ZNF24, ZNF32, ZNF326, ZNF354C, ZNF362, ZNF436, ZNF468, ZNF554, ZNF587, ZNF611, ZNF621, ZNF703, ZNF706, ZNF768, ZNF771, ZNF787, ZNF814, ZNF816, ZNF823, ZNF830

Column: 12864_2016_3077_MOESM2_ESM.xlsx-Table_S8-Unnamed_3
Genes (1474): AASS, ABCB6, ABHD17A, ABI2, ABITRAM, ABLIM3, ABRACL, ACAA2, ACAD9, ACBD3, ACCSL, ACD, ACLY, ACOT2, ACP1, ACTA2, ACTC1, ACTMAP, ACTN1, ACTN4, ACTR2, ACVRL1, ADAM23, ADAM9, ADAMTS1, ADAMTS7, ADAMTSL5, ADAR, ADNP2, ADO, ADPGK, ADRA2C, ADSS2, AEBP1, AHCY, AHR, AK3, AKAP12, AKIP1, AKT1S1, ALAS1, ALDH7A1, ALDH9A1, ALKBH8, AMD1, AMIGO2, AMMECR1L, AMOTL2, AMZ1, ANAPC16, ANGEL1, ANGPT2, ANGPTL2, ANGPTL4, ANKRD1, ANKRD10, ANKRD30BL, ANKRD33B, ANKRD34A, ANKRD40, ANKRD52, ANP32E, ANTXR1, ANXA1, ANXA5, AP1S2, AP2M1, AP2S1, AP3D1, AP3M2, AP5Z1, APEH, APOA1, ARF6, ARG2, ARGLU1, ARHGAP35, ARHGEF12, ARHGEF17, ARL4A, ARL4C, ARL4D, ARL5B, ARL6IP5, ARL8B, ARMC6, ARMC9, ARPC2, ARRDC3, ART4, ASF1A, ASNSD1, ASPH, ATG101, ATG4B, ATOSB, ATOX1, ATP1B1, ATP2B4, ATP5F1C, ATP5PF, ATP5PO, ATP6V1B2, ATP6V1G1, ATPSCKMT, AZI2, B3GNT2, B4GALNT4, B4GALT5, BAD, BAG1, BAG2, BAG3, BAG4, BAMBI, BASP1, BAX, BCAP29, BCAR1, BCL10, BCL7B, BCLAF1, BHLHE40, BHLHE41, BICD2, BIRC2, BMI1, BMP1, BMP2, BMP4, BMPR2, BNIP2, BOD1L1, BOK, BPNT2, BRD3, BRD4, BRF2, BRI3, BRIX1, BSDC1, BSG, BST1, BTBD6, BTG1, BZW1, C10orf95, C11orf68, C11orf96, C17orf58, C19orf12, C1QTNF6, C3AR1, C3orf80, C5orf22, C6orf141, C6orf47, C9orf78, CA11, CABCOCO1, CACYBP, CALCOCO2, CALD1, CALM2, CAMK2N1, CAND1, CANT1, CAP1, CAPN15, CAPN2, CAPNS1, CAPRIN1, CAPZA1, CAPZB, CASP2, CASP6, CASTOR1, CAV1, CAVIN1, CAVIN2, CBR4, CBX3, CBX5, CBX6, CCDC106, CCDC107, CCDC127, CCDC152, CCDC186, CCDC28B, CCDC3, CCDC68, CCDC71L, CCDC80, CCDC86, CCDC88A, CCDC9B, CCL2, CCN1, CCN2, CCN4, CCNB1IP1, CCNI, CCNI2, CCNL1, CD109, CD248, CD276, CD44, CD7, CD82, CD83, CD9, CD93, CDC123, CDC20B, CDC34, CDC42EP1, CDC42EP2, CDC42EP3, CDC42EP4, CDC42SE1, CDCA4, CDCA7L, CDCP1, CDH11, CDH16, CDIP1, CDK5RAP3, CDK9, CDKN2A, CDKN2B, CEBPB, CEBPD, CENPA, CENPN, CEP250, CFAP97, CFL1, CHAC1, CHAMP1, CHERP, CHKA, CHML, CHMP1B, CHRAC1, CHST14, CHST2, CHSY1, CIB4, CIC, CITED2, CITED4, CLCF1, CLDN23, CLDN24, CLIC4, CLIP2, CLK3, CLPTM1L, CLTC, CLU, CMTM3, CNDP2, CNN3, CNNM3, CNOT12, CNP, COA7, COL18A1, COL1A1, COL3A1, COL4A1, COL4A2, COL5A1, COL5A2, COL6A2, COLEC10, COMTD1, COPG1, COPRS, COPS6, COPS7B, COPS8, CORO1C, CORO7-PAM16, COTL1, COX14, COX6C, COXFA4L3, CPNE7, CPSF6, CPSF7, CPT2, CREB3L2, CRIP2, CRISPLD2, CRYBA4, CSDE1, CSF1, CSK, CSNK1A1, CSNK1E, CSRP1, CST1, CST4, CTBP1, CTBS, CTF1, CTNNB1, CTPS1, CTSB, CTSD, CTSL, CTTN, CXCL1, CXCL2, CXCL8, CXXC5, CXorf58, CYB561D1, CYB5B, CYB5D2, CYB5R3, CYC1, CYP1B1, CYP51A1, CYTL1, DACT1, DAG1, DAP, DBNL, DBX1, DCBLD1, DCHS1, DCLRE1C, DCTD, DCTN4, DCTN6, DDI2, DDIT4, DDX21, DDX3X, DDX42, DEPDC1, DERL3, DFFA, DGCR8, DGKZ, DHRS1, DHX30, DHX9, DIDO1, DIMT1, DKK1, DKK3, DLK1, DMAC2L, DMPK, DNAJA1, DNAJA2, DNAJB6, DNAJB7, DNLZ, DORIP1, DPP4, DPP7, DPYSL2, DPYSL3, DSEL, DSP, DSTN, DTWD1, DUSP1, DUSP10, DUSP4, DUSP6, DVL3, DYNC1H1, DYNLRB1, DYNLT1, DYRK1B, E2F1, EBPL, ECE1, ECI2, ECM1, EDEM3, EDNRA, EDNRB, EEF1G, EEIG1, EFEMP1, EFEMP2, EFHC1, EFHD2, EHBP1L1, EHD1, EHD2, EHD3, EID1, EIF1, EIF1B, EIF2A, EIF2B5, EIF2S2, EIF2S3, EIF3B, EIF4EBP2, EIF5A, ELF4, ELK3, ELK4, ELOA, ELOVL6, EMC3, EMC8, EMC9, ENDOD1, ENG, ENSA, ENTPD4, EOLA2, EP300, EPAS1, EPCAM, EPHA2, EPS15L1, ERAL1, ERAP1, ERGIC1, ERO1A, ERP29, ERRFI1, ERVFRD-1, ESD, ESYT1, ETAA1, ETF1, ETFB, ETS2, ETV1, EVA1B, EXOC8, EXOSC4, EXT1, EXTL2, EXTL3, EZR, F2R, F2RL1, F3, FAAP100, FABP5, FABP7, FADD, FADS1, FAM111A, FAM114A1, FAM117A, FAM167B, FAM174A, FAM186A, FAM187A, FAM20B, FAM219B, FAM43A, FAM50A, FAM50B, FAM89A, FAM8A1, FAM91A1, FAM9C, FAS, FAT1, FBN1, FBXO11, FBXO25, FBXO30, FBXO46, FBXO47, FBXO5, FBXO7, FEM1B, FERMT2, FGF2, FGFR4, FHL1, FIBIN, FJX1, FKBP11, FKBP5, FLNB, FLOT1, FLVCR2, FLYWCH1, FN1, FOS, FOSL2, FOXD1, FOXF1, FOXL1, FOXRED2, FOXS1, FPGS, FRG1, FSCN1, FSTL1, FURIN, FUS, FZD2, FZD4, FZD6, G3BP1, G3BP2, G6PC3, G6PD, GADD45A, GADD45B, GALNT2, GALNT4, GALT, GBX2, GCC2, GDE1, GDF15, GEM, GFPT1, GFPT2, GGPS1, GGT5, GHITM, GIGYF1, GLIPR1, GLRX, GLUD1, GLYCTK, GMNN, GNA11, GNA12, GNAI1, GNAS, GNB1, GNB4, GNG12, GNG5, GOLM1, GPR171, GPR20, GPR37, GPR88, GPRC5A, GPX1, GPX5, GREM1, GRK2, GSTA4, GSTO2, GTF3A, GTSF1L, H1-4, H2AZ2, H2BC9, H3-3A, H6PD, HACD3, HADHA, HAPLN3, HAPSTR1, HAS2, HAUS6, HDAC7, HDGFL1, HEG1, HEMK2, HERPUD1, HES1, HFE, HGF, HIC1, HINT3, HIPK1, HIPK2, HLA-A, HLX, HMGA2, HMGB1, HMGCS1, HMGN4, HNRNPA0, HNRNPA3, HNRNPAB, HNRNPC, HNRNPD, HNRNPF, HNRNPU, HNRNPUL1, HOXC4, HPS3, HRAS, HS3ST3A1, HSBP1L1, HSD17B7, HSP90AB1, HSPA4, HSPB9, HSPE1, HSPG2, HTR1B, HTRA3, ICAM1, ICE2, ID1, IDI1, IER3, IER5L, IFFO1, IFI16, IFITM3, IFT70A, IGFBP3, IGFBP7, IGSF8, IL11, IL13RA1, IL17RC, IL1R1, IL4I1, IL6, IL6ST, IL7R, IMPDH1, INCENP, INF2, INHBA, INKA1, INSIG1, INTS3, IPO13, IQGAP1, IREB2, IRF1, IRF2BP2, IRF2BPL, IRS1, ISCA2, ISG20, ISOC2, ISYNA1, ITGA1, ITGA11, ITGA2, ITGAV, ITGB1, ITGB1BP1, ITGB5, IVNS1ABP, IZUMO4, JADE1, JADE2, JAG1, JAK1, JAM3, JCAD, JUN, KANK2, KBTBD2, KCNE2, KCNK16, KCTD10, KDR, KIAA0930, KICS2, KIF2C, KLF6, KLF9, KLHL36, KLHL42, KLHL5, KLLN, KMT5A, KRABD3, KRAS, KRR1, KRT18, KRT19, KRT36, KRT8, KRT80, L3HYPDH, LAMC1, LAMP1, LAPTM4A, LARP1, LARP6, LBH, LDLR, LEMD2, LENG1, LENG9, LEPROT, LGALS3BP, LGALSL, LGMN, LIFR, LIG4, LIMK1, LIMS1, LITAF, LMNB1, LONP1, LOX, LOXL2, LPCAT1, LRATD2, LRP3, LRRC25, LRRC3, LRRC58, LSG1, LSM14A, LSS, LTBP3, LUC7L, LUZP1, LY86, LZTR1, MACF1, MACIR, MACROH2A1, MAD2L1, MAF, MAFK, MAGED2, MAMDC2, MANBAL, MANF, MAP1B, MAP4, MAPK13, MARCKS, MARCKSL1, MAT2A, MAT2B, MATCAP1, MATR3, MBLAC1, MCFD2, MCM7, MDK, MDN1, MED28, METRN, METTL25B, METTL27, MFAP4, MGAT1, MGME1, MGST1, MIA3, MIB2, MICOS13, MID1IP1, MIDN, MIF, MIS18BP1, MKNK2, MLPH, MMADHC, MMD, MMGT1, MMP14, MORF4L2, MPC1, MPV17, MRC2, MRI1, MRPL15, MRPL39, MRPS10, MRPS2, MRPS23, MRPS24, MSANTD4, MSC, MSL3, MSN, MTCL2, MTHFD1, MYC, MYG1, MYH9, MYL12A, MYL12B, MYLK, MYNN, MYOZ3, NAA20, NABP1, NAGLU, NAGPA, NAGS, NAMPT, NAP1L1, NAP1L5, NAT10, NAXD, NBEAL1, NBEAL2, NBL1, NBR1, NCDN, NCOA4, NDST1, NDUFAF4, NDUFV2, NECAB3, NEK6, NELFCD, NES, NET1, NFE2L1, NFIC, NFKBIA, NFKBIZ, NFS1, NFYA, NHERF2, NIBAN2, NID1, NID2, NIM1K, NINJ1, NIPBL, NIT1, NKTR, NME1-NME2, NNMT, NOA1, NOAZFP, NOL7, NOP14, NOP53, NOP58, NOTCH1, NOTCH2, NPC1, NPTN, NQO2, NR2F1, NR4A1, NR6A1, NRAS, NRBF2, NRBP1, NRP2, NSG1, NSMCE3, NT5DC4, NT5E, NTAN1, NUCKS1, NUDT4, NUP50, NUPR2, NUTF2, NXF1, NXT1, NXT2, OAF, OAZ1, OCIAD2, OGFR, OGFRL1, OLFML3, OPTN, ORC6, OSER1, OSGIN2, OST4, OTUD4, OTULINL, P2RY2, P3H1, P4HA1, PABPC1, PAFAH1B2, PAK2, PALM2AKAP2, PANK3, PAOX, PAPOLA, PAPPA, PARP1, PARP4, PAWR, PCDHGC5, PCF11, PCYT2, PDCD4, PDCL, PDGFA, PDGFRB, PDHA2, PDIA6, PDLIM1, PDLIM3, PDS5A, PDXK, PEDS1, PEG10, PELO, PFDN1, PFN2, PGAM1, PGAM2, PGD, PGLS, PGRMC2, PHC2, PHF13, PHLDA1, PHLDA2, PHLDA3, PHLDB1, PHRF1, PI4KB, PIAS4, PIDD1, PIEZO1, PITHD1, PITPNB, PITRM1, PITX1, PITX2, PJA1, PKD1, PKD2, PKM, PKN3, PKNOX1, PKP3, PLAT, PLAU, PLD3, PLEC, PLEKHO1, PLEKHO2, PLIN3, PLK2, PLPP5, PLPP6, PLS3, PLXNA1, PLXNB2, PMAIP1, PMF1, PMP22, PMVK, PNPLA2, PNRC1, PNRC2, PODN, POFUT2, POGK, POLD1, POLD4, POLG2, POLR1D, POLR3E, POMP, POSTN, POU5F1B, PPIF, PPIG, PPM1B, PPP1CB, PPP1CC, PPP1R14A, PPP1R15A, PPP1R3C, PPP2R1B, PPP4C, PRDX6, PRKAA1, PRKAB2, PRMT2IP, PRP4K, PRPH, PRPS1, PRR11, PRRC2B, PRSS22, PRSS23, PRXL2A, PRXL2C, PSMA2, PSMB7, PSMD6, PSMF1, PSMG1, PSMG3, PTCD2, PTGES2, PTK7, PTPN18, PTPRS, PTRH2, PTTG1IP, PTTG2, PUF60, PXDN, PYDC2, PYGB, PYURF, QKI, QSOX1, RAB11B, RAB14, RAB1A, RAB23, RAB27B, RAB2A, RAB32, RAB4B, RAB5IF, RAB6A, RAB7A, RAB8A, RAB8B, RAB9A, RAC1, RAC2, RAD23B, RAD51AP2, RAI14, RALBP1, RANGAP1, RAP1B, RAP2C, RAPH1, RASD2, RASL11A, RASL11B, RASSF4, RBL2, RBM3, RBM34, RBPMS, RBX1, RCE1, RDH14, REXO2, RFC3, RFK, RGMB, RGS1, RGS10, RGS16, RGS2, RGS4, RHOB, RHOBTB2, RHOG, RHOU, RIC8A, RITA1, RMI1, RNASEH1, RND3, RNF11, RNF113B, RNF114, RNF135, RNF138, RNF145, RNF146, RNF168, RNF34, RNPS1, ROGDI, RPAIN, RPL23, RPL26, RPL26L1, RPL27A, RPL3, RPL31, RPL6, RPL7, RPLP1, RPS27A, RPS29, RPUSD4, RRAD, RRBP1, RRP1B, RSL24D1, RTN4, RUSF1, S100A10, S100A6, S1PR1, S1PR2, S1PR3, SACS, SAMD9, SAMD9L, SAP30L, SAR1A, SAT1, SAV1, SAXO5, SCAMP2, SCAMP4, SCAND1, SCD, SCO1, SCYL1, SDE2, SDF2, SEBOX, SEC13, SEC31A, SEC61A1, SEC62, SECTM1, SEMA4B, SENP8, SERPINB1, SERPINB6, SERPINE1, SERPINE2, SERTAD1, SERTAD4, SETX, SFRP2, SGO1, SGSH, SH2B3, SH3BP4, SHISA2, SHISA4, SIDT2, SIGIRR, SIK1, SIX4, SKP1, SLC12A3, SLC12A4, SLC16A5, SLC17A5, SLC18B1, SLC19A2, SLC1A4, SLC22A5, SLC24A5, SLC25A28, SLC25A30, SLC25A37, SLC25A39, SLC25A51, SLC2A1, SLC2A6, SLC30A1, SLC35F5, SLC35H1, SLC38A2, SLC39A14, SLC44A3, SLC50A1, SLC61A1, SLC6A6, SLC75A1, SLC7A1, SLC7A11, SLC7A2, SLC7A5, SLC7A8, SLC9A1, SLC9D1, SMNDC1, SMPDL3A, SMS, SNAI1, SNAI2, SNRPA1, SNRPD2, SNUPN, SNX17, SNX18, SNX33, SOAT1, SOCS1, SOCS3, SON, SOX9, SPARC, SPATS2L, SPEN, SPG21, SPG7, SPIN1, SPRY1, SPRY2, SPRY4, SPTBN1, SREBF1, SREBF2, SRPK1, SRR, SRSF2, SRSF3, SS18, SSH1, SSR3, ST3GAL5, ST6GALNAC4, STAMBPL1, STARD3, STARD4, STAT1, STC1, STC2, STK17B, STK24, STMN3, STMP1, STOM, STT3A, SUCNR1, SULF1, SUMO2, SUPT4H1, SURF4, SUSD2, SVBP, SYNC, SYNPO, SYPL1, SYS1, SZRD1, TACC1, TACC3, TAF5L, TAGLN2, TAOK3, TARS1, TAS2R1, TBC1D16, TBC1D26, TBC1D2B, TBX2, TBX3, TCEAL1, TCEANC, TCF21, TCIM, TES, TET1, TFAP2A, TFAP2C, TFE3, TFPI, TFPI2, TGFBI, TGFBR1, TGFBR2, TGIF1, TGM2, THBS1, THBS3, THEM4, TICAM1, TIMM22, TIMP2, TIMP3, TKT, TLCD3A, TLE5, TLR4, TM4SF1, TMBIM1, TMED7-TICAM2, TMEM100, TMEM127, TMEM141, TMEM14A, TMEM165, TMEM179B, TMEM184B, TMEM198, TMEM222, TMEM245, TMEM248, TMEM42, TMEM47, TMEM50A, TMEM53, TMEM92, TMPO, TMX1, TMX3, TMX4, TNFAIP1, TNFRSF10D, TNFRSF13B, TNFRSF1A, TNFRSF1B, TNFSF10, TNFSF18, TNPO1, TNPO2, TNS3, TOB1, TOB2, TOMM20, TOMM7, TOP1, TOPORS, TP53INP1, TPBG, TPM1, TPM4, TPP1, TPST2, TRAFD1, TRAM2, TRIB1, TRIB2, TRIM16, TRIM59, TRIM65, TRIM8, TRPA1, TRPV2, TSC22D2, TSC22D3, TSKU, TSLIG2, TSLP, TSPAN3, TSPAN9, TSPYL1, TSSK1B, TSTD1, TTPAL, TUBB4B, TUSC1, TWSG1, TXN2, TXNDC5, TXNIP, TXNRD1, TYRP1, TYW2, UACA, UBC, UBE2A, UBE2H, UBE2J1, UBE2L6, UBE2R2, UBE2T, UBE2V1, UBQLN1, UBXN4, UFM1, UGCG, UMPS, UNC5B, UNG, UPF3A, UQCRFS1, URM1, USP10, USP11, USP22, USP46, USP47, USP49, USP51, UTP11, UTP23, UXT, VAMP3, VAPA, VARS1, VAX2, VCL, VDAC2, VEGFA, VEZF1, VGLL3, VMA21, VPS25, VPS37B, VPS37C, WAC, WARS1, WASF2, WBP1L, WBP2, WDR1, WDR26, WDR45B, WDR6, WDR74, WDR75, WEE1, WLS, WNT5A, WSB1, WSB2, XBP1, XKR8, XRCC5, XRN2, XTBD1, YBEY, YBX1, YBX3, YPEL2, YRDC, YTHDC1, YWHAQ, YWHAZ, YY1, ZBED11, ZBTB2, ZBTB25, ZBTB39, ZC3H15, ZCCHC13, ZCCHC24, ZEB2, ZFAND5, ZFP36L1, ZFP36L2, ZFP41, ZFTRAF1, ZMAT3, ZMIZ2, ZMYM3, ZNF217, ZNF22, ZNF267, ZNF281, ZNF319, ZNF320, ZNF366, ZNF384, ZNF394, ZNF436, ZNF469, ZNF496, ZNF598, ZNF622, ZNF623, ZNF652, ZNF688, ZNF696, ZNF703, ZNF768, ZNF770, ZNF784, ZNF787, ZNF860, ZNF90, ZPR1, ZRANB1, ZXDB, ZXDC, ZYX

Column: 12864_2016_3077_MOESM2_ESM.xlsx-Table_S8-Unnamed_4
Genes (815): AAMDC, ABCB6, ABHD16A, ABI2, ABRACL, ABTB1, ACTA2, ACTN1, ACTN4, ACVRL1, ADAM19, ADAM9, ADAMTS7, ADAR, ADO, ADRA1D, ADSS2, AKAP12, AKR1B1, ALAS1, ALDH18A1, ALDH1B1, AMIGO2, AMOTL1, AMOTL2, ANAPC15, ANKRD10, ANXA5, AP2M1, AP3D1, AP3M1, ARAP3, ARF6, ARGLU1, ARHGEF12, ARID3B, ARL4C, ARL4D, ARL5B, ARL6IP5, ARRDC3, ASAH1, ASF1A, ATIC, ATOSB, ATP1B1, ATP2B4, ATP5PF, ATP5PO, ATP6V1G1, BASP1, BCAR1, BCL10, BCL7B, BCLAF1, BDKRB1, BDNF, BIRC2, BLID, BNIP2, BOD1L1, BOK, BPNT2, BPTF, BRD4, BSDC1, BSG, BTBD6, BTG1, BZW1, C10orf95, C17orf58, C2CD2, C2orf81, C9orf78, CACYBP, CALCOCO2, CALM1, CALM2, CAMK2N1, CAP1, CAPN2, CAPZA1, CAPZB, CAV1, CAVIN1, CBR1, CBR4, CBX1, CBX3, CBX5, CBX6, CCDC107, CCDC117, CCDC127, CCDC28B, CCDC9B, CCL2, CCN2, CCNI, CCNL1, CD248, CD274, CD276, CD44, CD83, CDC42EP1, CDC42EP2, CDC42EP3, CDC42SE1, CDCA4, CDK9, CDKN1C, CDKN2C, CEBPB, CEBPD, CENPN, CEP78, CHAMP1, CHD1, CHML, CHMP1B, CHMP4B, CHMP6, CHRM2, CHSY1, CIC, CITED2, CLIC4, CLIC6, CLU, CMTM3, CNIH4, CNN3, CNNM3, CNOT12, CNOT9, COA7, COL18A1, COL1A1, COL3A1, COL4A1, COL5A2, COL6A2, COLEC11, COLGALT1, COMMD1, CORO1C, CPNE7, CPSF7, CPT2, CREB3, CSDE1, CSNK1A1, CSPG4, CSRP1, CTBP1, CTF1, CTPS1, CTSB, CTSD, CTSL, CUTA, CXXC5, CYB5D2, DACT1, DAP, DAZAP1, DBX1, DCTD, DCTN3, DDR1, DDX17, DDX21, DDX3X, DDX42, DDX47, DDX5, DEGS1, DENND3, DHX9, DKK1, DKK3, DMAC2L, DNAJA2, DNAJB12, DNLZ, DONSON, DPYSL2, DSP, DUSP5, DUSP6, DUT, DVL3, DYNC1H1, EBPL, ECI2, EDNRB, EFHD2, EHD1, EID1, EID3, EIF1, EIF1B, EIF2B5, EIF3B, EIF4EBP2, EIF4EBP3, ELK4, ELP5, ENSA, EOLA2, EPB41L2, ERAL1, ERRFI1, ETAA1, ETF1, ETFB, EVA1B, EXOSC4, EXTL2, EXTL3, F2R, F3, FAAP100, FADS1, FAHD1, FAM114A1, FAM177A1, FAM187A, FAM234A, FAT1, FBXO25, FBXO30, FBXO46, FBXO47, FEM1B, FGF2, FGF5, FGFR4, FHL3, FLNB, FLOT1, FMO5, FOSL2, FOXF1, FOXL1, FPGS, FRG1, FST, FSTL1, FUBP3, FUS, FZD1, G3BP1, G3BP2, G6PD, GABARAPL2, GADD45A, GALNT2, GALNT5, GAS6, GDE1, GEM, GET4, GGNBP2, GLYCTK, GMNN, GNA12, GNAI2, GNB1, GOLIM4, GPR150, GPRC5A, GREM1, GRHL1, GRPEL1, GTF3A, GTSF1L, H2AC15, H2AZ2, H2BC18, H2BC3, H4C8, HACD3, HAPSTR1, HDAC7, HDGFL1, HECTD1, HES1, HIC1, HMGA2, HMGB1, HMGB2, HMMR, HNRNPA1L2, HNRNPA3, HNRNPF, HNRNPK, HNRNPU, HNRNPUL1, HOXB5, HRAS, HS3ST3A1, HSP90AB1, HSPA9, HSPB6, HSPE1, HSPG2, HYCC1, HYPK, IAH1, ID4, IER3, IGFBP4, IGFBP5, IGSF8, IKBIP, IL11, IL6ST, IL7R, INCENP, INF2, INHBA, INSIG1, IRF2BP2, IRS1, ITGA2, ITGB1, ITGB5, ITM2C, JADE1, JMJD4, JMJD6, JUN, JUNB, JUP, KANK2, KATNAL1, KBTBD2, KCNA4, KHDRBS1, KIAA0232, KIF26B, KIF2B, KIF2C, KLC1, KLF6, KRAS, KRR1, LAMC1, LAMP1, LAPTM4A, LARP6, LBH, LCLAT1, LCMT2, LDLR, LEMD2, LENG1, LENG9, LIMS1, LMNB1, LMO4, LONP1, LOXL2, LPAR1, LPCAT1, LRRC58, LRRFIP1, LSM14A, LSS, LTAP1, LUZP1, LZTR1, MACROH2A1, MAD2L1, MAFK, MAGEF1, MALSU1, MAP1B, MAP4, MAP4K4, MAPK6, MARCKS, MAT2A, MAT2B, MATCAP1, MATR3, MBOAT2, MCFD2, MCM7, MDK, MED28, MESD, METRNL, MFAP4, MGAT1, MGME1, MIA3, MIB2, MICAL2, MICOS13, MKNK2, MMADHC, MMD, MMGT1, MMP14, MMP17, MMS19, MRAS, MRC2, MRPS2, MRPS23, MRPS24, MSL1, MTCL2, MUS81, MVP, MYC, MYG1, MYH9, MYL12A, MYL12B, MYL9, MYLK, MYNN, MYOF, MYOZ3, NABP1, NACC1, NAGLU, NAIF1, NAP1L1, NAP1L5, NAPA, NAXD, NCOA4, NDEL1, NDUFA13, NDUFV2, NF2, NFE2L1, NFKB1, NFKBIA, NHERF2, NIBAN2, NIM1K, NIN, NINJ1, NIPBL, NIT1, NME1-NME2, NOC3L, NOP53, NOTCH2, NPM1, NPTX1, NR6A1, NRAS, NRBF2, NRBP1, NRP1, NSD2, NSMCE3, NT5E, NTMT1, NUBP1, NUCB2, NUDT12, NUMBL, NUP88, NXT1, OAZ1, ODC1, ORC6, OSER1, OSR1, OTUB1, OTUD4, PABPC1, PAFAH1B2, PALMD, PAWR, PDE3A, PDE5A, PDGFRB, PDLIM4, PEG10, PFKP, PGAM2, PGD, PGRMC2, PHF13, PHF3, PHLDA1, PHLDB1, PHRF1, PI4KB, PIGF, PIGV, PITHD1, PKM, PLA2G12A, PLAT, PLEC, PLEKHA5, PLEKHO1, PLIN3, PLS3, PLTP, PLXNA1, PLXNB2, PMAIP1, PNMA8A, PNPLA2, PNPLA6, POFUT2, POLD1, POLD4, POLR1D, POM121C, PPIAL4A, PPIC, PPIF, PPP1CC, PPP1R12A, PPP1R15A, PPP1R3C, PPP2R1B, PPP4C, PRDX6, PRKAR1A, PRRC2B, PSAP, PSMB7, PSMD5, PSMG1, PSMG3, PTGER4, PTGR1, PTPA, PTPN18, PTPRS, PTTG1, PTTG1IP, PTTG2, PXDN, PYGB, QKI, QRICH1, QSOX1, R3HCC1, RAB11B, RAB13, RAD23B, RAD51AP2, RAI14, RANGAP1, RAP2C, RASGRP3, RASL11B, RBP1, RBPMS, RBX1, RCE1, RGCC, RGMB, RGS2, RHOB, RHOF, RHOG, RIC8A, RIN2, RITA1, RND3, RNF145, RNF146, RNF168, RNF20, RPL22L1, RPL23, RPL26L1, RPL3, RPL37A, RPLP1, RPLP2, RPS29, RPS5, RPUSD4, RRAD, RSL1D1, RTN4, RUSF1, S100A10, S100A11, S100A6, S1PR1, S1PR2, SACS, SAP30L, SAT1, SCAF11, SCARB2, SCYL1, SDCBP, SEC13, SEC24C, SELENOP, SERBP1, SERINC2, SERPINE1, SERTAD2, SFT2D3, SGO1, SH2B3, SH3BP4, SH3BP5L, SHC4, SIDT2, SIX4, SKP1, SLC12A4, SLC17A5, SLC19A1, SLC25A37, SLC25A39, SLC25A51, SLC2A1, SLC33A2, SLC35E2B, SLC35F6, SLC38A2, SLC3A2, SLC6A6, SLC7A1, SMAD3, SMARCC1, SMC5, SMIM19, SMNDC1, SMTN, SMURF2, SNAI2, SNRPA1, SNRPD2, SNUPN, SNX18, SNX21, SNX33, SNX9, SOCS1, SOCS3, SON, SOX9, SPARC, SPATA2, SPATS2L, SPEN, SPG7, SPRY1, SPRY4, SPTSSA, SRBD1, SRD5A3, SREK1, SRP72, SRPK1, SRR, SRSF2, SRSF3, SSH1, SSR3, STAT1, STAT6, STC2, STT3A, SUPT4H1, SYT11, TACC3, TADA2B, TAF1C, TAGLN, TAGLN2, TAP1, TATDN2, TBC1D16, TBX2, TBX3, TCF21, TENT5C, TFAM, TGFBI, TGFBR1, TGIF1, TGM2, THAP3, THBS1, THBS2, THBS3, THY1, TIMM22, TIMP2, TIMP3, TM4SF1, TMBIM1, TMCO1, TMEM158, TMEM165, TMEM184B, TMEM198, TMEM217, TMEM222, TMEM244, TMEM270, TMEM53, TMEM92, TMX1, TMX3, TNFRSF10D, TNFRSF11B, TNFRSF1A, TNIP1, TNRC6A, TOB1, TOB2, TOMM20, TOMM7, TOP1, TOP2B, TOPORS, TPGS2, TPM1, TPR, TRAK2, TRAM2, TRIB1, TRIB2, TRIM16, TRIM27, TRIM41, TRIM8, TRIML2, TRIO, TSKU, TSLIG2, TSPAN3, TSPAN9, TTLL4, TTPAL, TUBA1B, TUBB2B, TWSG1, TXN2, UBC, UBE2L6, UBE2V1, UBE2Z, UBIAD1, UBP1, UFM1, UGCG, UGP2, UPF3A, URM1, USP11, VAMP3, VAPA, VDAC2, VEGFA, VEZF1, VIM, VPS37C, WAC, WARS1, WASF2, WBP2, WDR26, WDR45B, WEE1, WNT5A, WSB2, WTAP, XRN2, XTBD1, YAP1, YBX1, YBX3, YIPF6, YRDC, YTHDF2, YWHAZ, YY1, ZBTB1, ZEB1, ZFAND5, ZFP36L1, ZFP36L2, ZNF146, ZNF217, ZNF24, ZNF384, ZNF460, ZNF469, ZNF622, ZNF623, ZNF688, ZNF696, ZNF703, ZNF784, ZNF787, ZSCAN22, ZXDB, ZXDC, ZYX

Column: 12864_2016_3077_MOESM2_ESM.xlsx-Table_S9-Table_S9_Enriched_TF_gene_list_related_to_Figure5
Genes (107): ALX3, ARID3A, ATF4, ATF5, BHLHE40, CDC5L, CEBPB, CEBPD, CEBPG, CHURC1, DBP, DDIT3, DLX4, E2F3, E2F6, E4F1, EGR1, ELF5, ELK1, ELK4, EMX2, EP300, ESRRA, ETS2, ETV4, EVX1, FOSL1, FOXA1, FOXD3, FOXI1, FOXM1, FOXO4, GBX2, GFI1, GLI1, GTF2A1, GZF1, HES1, HMGA1, HMGA2, HNF1A, HOXA6, HOXA7, HOXA9, HOXC9, HSF1, IRF3, IRF7, IRF9, IRX2, IRX5, ISL1, JUN, JUNB, MAZ, MEIS3, MMP12, MSX2, MTERF1, MYBL2, MYC, MYOD1, NANOG, NFATC4, NFE2L1, NFIL3, NFYA, NKX2-1, NR1I2, NR2F1, NR2F6, NR6A1, OTX1, OTX2, PARP1, PAX1, PBX2, PITX2, POU3F1, POU3F3, POU5F1, RELA, RXRB, SIX4, SOX2, SOX4, SOX9, SPIB, SREBF1, SRF, STAT3, STAT5A, TBP, TBXT, TCF3, TFDP1, TGIF1, TGIF2, TOPORS, TP53, USF1, XBP1, YY1, ZBTB18, ZBTB33, ZNF589, ZNF628

Column: 12864_2016_3077_MOESM2_ESM.xlsx-Table_S9-Unnamed_1
Genes (154): ALX3, ARID3A, ATF2, ATF4, ATF5, BARHL1, BARX1, BCL6, BPTF, CDC5L, CEBPB, CEBPD, CEBPG, CHURC1, CREB1, DBP, DDIT3, DLX4, DLX5, DMRT2, E2F1, E4F1, EGR1, EGR3, EGR4, ELF5, ELK1, ELK4, EMX2, EP300, ESRRA, ETS2, ETV4, FOXA1, FOXD1, FOXD3, FOXJ1, FOXL1, FOXM1, FOXO4, FOXP3, GABPA, GBX2, GLI1, GTF2A1, GZF1, HBP1, HES1, HIC1, HIF1A, HINFP, HMGA1, HMGA2, HOXB6, HOXB9, HOXC10, HOXC12, HOXC8, HOXC9, HSF1, HSF2, IRF3, IRF7, IRX2, IRX5, ISL1, JUN, JUNB, KLF4, LHX2, LHX5, MAF, MAFB, MAZ, MEIS3, MYBL2, MYC, MYCN, MYOD1, MZF1, NANOG, NFATC4, NFE2L1, NFIL3, NFYA, NFYC, NKX2-2, NKX6-2, NPC1, NR0B1, NR2F1, NR2F2, NR2F6, NR4A1, NR6A1, OTX1, OTX2, PARP1, PATZ1, PAX1, PBX2, PHOX2B, POU3F1, POU3F2, POU3F3, POU5F1, RAX, RELA, REST, RXRB, SIX3, SIX4, SMAD4, SMAD5, SOX2, SOX4, SOX9, SP1, SPI1, SPIB, SREBF1, SREBF2, SRF, STAT1, STAT5A, TBP, TCF3, TEAD2, TEF, TFAP2A, TFAP4, TFDP1, TGIF1, TGIF2, THRA, TOPORS, TP53, USF1, USF2, WT1, XBP1, YY1, ZBTB18, ZBTB33, ZBTB6, ZBTB7A, ZBTB7B, ZIC2, ZNF217, ZNF219, ZNF263, ZNF354C, ZNF589, ZNF628

Column: 12864_2016_3077_MOESM2_ESM.xlsx-Table_S9-Unnamed_2
Genes (178): AHR, ALX3, ALX4, ARID3A, ATF3, ATF4, ATF5, BARHL2, BCL6, BHLHE40, BPTF, CDX2, CEBPB, CEBPG, CHURC1, DBP, DDIT3, DLX1, DLX2, DLX3, DLX4, DLX5, DMRT2, E2F1, E2F3, E4F1, EGR1, EGR3, EGR4, ELF3, ELF5, ELK1, ELK4, EMX2, EN1, EP300, ESRRA, ETS1, ETV4, FOSL1, FOXA1, FOXC1, FOXD3, FOXJ2, FOXM1, FOXO4, FOXP3, GATA2, GATA3, GBX2, GCM1, GLI1, GTF2A1, GZF1, HBP1, HES1, HIC1, HIF1A, HINFP, HMGA1, HMGA2, HMX3, HOXA10, HOXA3, HOXA4, HOXA7, HOXB5, HOXB6, HOXC11, HOXC12, HOXC13, HSF1, IL6, IRF3, IRF7, IRF9, IRX2, IRX4, IRX5, ISL1, JUN, JUNB, KLF4, LHX5, LHX6, LMO2, MAF, MAFB, MAX, MAZ, MEIS3, MSX1, MSX2, MTF1, MYBL2, MYC, MYCN, MYOD1, MZF1, NANOG, NFATC4, NFE2L1, NFIC, NFIL3, NFYA, NKX2-2, NKX3-1, NKX6-2, NR0B1, NR1I2, NR2F1, NR2F2, NR2F6, NR4A1, NR6A1, OTX1, OTX2, PARP1, PATZ1, PAX1, PAX6, PAX8, PBX2, PDX1, PHOX2A, PITX1, POU3F1, POU3F3, POU4F3, POU5F1, POU6F1, PROP1, PURA, RELA, REST, RXRB, SATB1, SIX4, SMAD5, SOX2, SOX4, SP1, SP3, SP4, SPIB, SREBF1, SREBF2, SRF, STAT5A, TAL1, TBP, TCF3, TEF, TFAP2A, TFAP2C, TFAP4, TGIF1, TGIF2, TLX2, TOPORS, TP53, USF1, USF2, VSX2, XBP1, YY1, ZBTB18, ZBTB33, ZBTB6, ZBTB7B, ZFHX3, ZFX, ZIC2, ZNF217, ZNF219, ZNF263, ZNF589, ZNF628

Column: 12864_2016_3077_MOESM2_ESM.xlsx-Table_S9-Unnamed_3
Genes (76): ALX1, ALX3, ARID3A, BCL6, CDX2, CEBPB, CEBPG, CHURC1, DDIT3, DLX3, DLX4, EMX2, EN1, FOSL1, FOXA1, FOXD1, FOXD3, FOXL1, FOXM1, FOXO4, GATA1, GBX2, HBP1, HMGA1, HMGA2, HOXA10, HOXA13, HOXA2, HOXB5, HOXB6, HOXB9, HOXC4, HOXC8, HOXC9, IRF1, IRF9, IRX2, IRX5, IRX6, ISL1, MEIS3, MSC, MSX1, NANOG, NFE2L1, NFIL3, NFYA, NKX2-1, NKX2-2, NKX2-5, NKX3-1, NKX6-2, NR6A1, PARP1, PAX1, PITX1, PITX2, PKNOX1, POU3F1, POU3F3, POU3F4, POU5F1, POU6F1, SIX1, SIX4, SIX6, SOX2, SOX4, STAT1, STAT5A, TBP, TEF, TGIF1, TGIF2, VAX2, ZBTB33

Column: 12864_2016_3077_MOESM2_ESM.xlsx-Table_S9-Unnamed_4
Genes (35): ALX3, ARID3A, CEBPG, DBP, DDIT3, DLX4, DMBX1, EMX2, FOSL1, FOXL1, FOXO4, GBX2, HMGA1, HMGA2, HOXB5, HOXB6, HOXC8, IRF9, IRX2, IRX5, MEIS3, MEOX1, NFYA, OTX1, PARP1, PITX1, POU3F1, POU3F3, POU5F1, PRRX1, SIX1, SIX4, SOX2, SOX4, TBP
